Paper: PMC12827430 (part 2 of 2)
Gene lists read by software from the paper's tables and supplementary files (Rummagene). Names were converted to human gene symbols, whatever the organism studied; row order is not kept.

Column: 41467_2025_67591_MOESM6_ESM.xlsx-Figure_4e_3-Unnamed_6; 41467_2025_67591_MOESM6_ESM.xlsx-Figure_4e_4-Unnamed_6
Genes (1597): SPP1, CARD14, MYEOV, HSD3B1, EPAS1, NBR1, SH2D6, RGPD5, MID2, LRRN1, TLL1, LRRK2, DPP6, LRRC55, EHF, ACKR4, KCNA5, KREMEN1, SLC12A8, ZNF205, ZNF2, PINK1, IL17C, CNR1, KCNK6, CPXM2, TBL1Y, TSC22D4, FAM174A, RASGRP4, COCH, PTPRG, CCDC190, NRBF2, CRACD, PXDN, FGF5, SOX8, GCC1, STC1, ZNF597, COBL, HSPB1, RWDD2A, MAP3K11, PAG1, NANOG, MXD4, TSPAN11, TIPE3, IGBP1, ZGRF1, SKAP2, ETV5, GABARAPL1, TIMP1, FNDC4, PLIN1, P4HB, SLC25A21, HHEX, HSPH1, ERN1, FRMD4B, NHSL1, ZNF98, ICA1L, ZBTB7B, ZNF469, EGFR, MDGA1, NHS, ARHGAP29, ERF, ENPP2, AEN, AKIP1, ZNF679, SATB1, MT-ND6, RAB11FIP5, PRRG1, MVD, RPS6KA2, RAD51B, LRATD2, FREY1, AOPEP, UBE2QL1, ATOH8, YIPF1, SMOC2, ULBP2, CYP39A1, CDH15, SULT1A1, ELAVL4, NOSTRIN, TNS4, HAS2, SCAMP2, BCAR1, CYP19A1, ERG28, DIRAS3, BRCA2, CDK18, RAMACL, SEMA6D, RELB, ILDR2, SORBS1, PAX8, PTGIS, HBP1, KANK4, DLEU7, PKIA, SPINK7, PLAAT4, DUSP10, TSC22D3, CKAP2L, FANCD2, SHROOM3, RGPD8, ZNF578, CHRDL1, MAL2, REPS2, PCDH15, KCTD2, STARD3, YPEL5, SRRM4, OLFM4, TPRG1L, MICU3, NTF3, FMO2, PRSS16, FOXO4, PLK4, PLBD1, TCP10L, JAK3, ATP6V0E1, HSPA8, POU5F1B, CRACR2B, ZNF99, KAZN, RUNX2, SLC16A2, SC5D, TOLLIP, ZNF676, MYH4, NRAP, ALKBH5, LHX9, IRX3, TMEM205, HSD17B14, PROS1, LAMC3, SQSTM1, DSC2, AXIN1, CERS3, MAMLD1, OR51E2, TCP11L2, TMEM130, GPRC5C, MARCOL, ERVW-1, TUBB4A, FCHO1, BCO2, NPEPL1, SYBU, GPR171, USP26, PSPN, ZNF257, LIN7B, CLEC2D, VSTM2L, STOML1, DCUN1D3, NR1D2, PDGFRL, PRKCQ, FHIT, INPP4B, ELMO2, SLC41A3, UBFD1, LBH, MARCKS, MUC16, LIMCH1, ILRUN, GFRAL, POR, TFDP3, CLEC11A, KRT71, SLC29A3, EPHA1, ABHD4, RELA, RAB3C, TRIM62, NIBAN3, FDFT1, GNAL, TANC2, NUF2, LIMS4, KIF15, GUCA1B, MAN2B2, KCP, TNFRSF8, OR52B4, ADAMTS5, TTC9, WBP2, TBC1D13, DLGAP1, GRIP1, MALL, TFF3, OLFML2A, COL4A6, XBP1, ZFAND2A, ISL2, POLDIP3, ABCA12, TTK, LSAMP, ZFAND3, RNASEL, RFX1, FGD4, SCLT1, LIMS2, DNER, FOXL2, TMEM45A, RXRB, MOB2, CLDN15, S100A3, PRRX2, FANCA, DHH, IKZF2, TRIM75, TICAM1, CDR2L, ACADSB, CBX8, PDE3B, CDH1, CDH13, SUSD4, PSTPIP1, CCDC102A, CCDC138, HPGD, TNXB, MIS18BP1, DHCR7, WIPI1, ATCAY, TP53INP1, CPS1, REEP6, IRF6, ADPRM, DNAJC15, CCNP, KCNN3, KCNA1, GRIK1, FUOM, FBXO33, MPPED2, MASP1, PCK1, CCT6B, IRX1, NREP, RITA1, TOX, IQSEC3, DRAXIN, STX5, FAM53C, SCARF2, ESR2, CNKSR3, RUNDC3A, NLRP9, RNF41, KHDRBS2, BMP4, FIGN, PRR15L, FLYWCH2, SAC3D1, DLGAP5, MAPK15, VCAN, ARMC7, MPV17L, RBM20, CHST11, TSPAN19, PCDH18, ZNF324, SAT2, SDK2, ECM2, MISP, HAAO, PBOV1, ZSCAN32, FOXP1, ITPR2, GLCCI1, ZNF468, PCBD2, DTX1, PCDH11Y, ADGRF1, HOXB7, MAP3K20, MEGF9, RRAS, MTF1, CDC42EP5, FTL, UST, ZNF263, RBPMS, TBCC, TMEM271, GPR158, CLNK, TNFRSF12A, SLC16A7, TRIB3, MYO5C, SLC4A8, ULBP1, TRIP6, KRT27, TBC1D32, PPP1R18, NSG1, FBXL7, OSBPL6, CENPI, MT-CO2, GAPDHS, CYSTM1, MUC21, PDLIM5, KCNK5, KRTAP20-2, MBOAT1, NFASC, NSUN7, ZNF816, HUNK, ZNF583, PRSS38, GLUL, ZNF555, COBLL1, FILIP1L, HS1BP3, ZYX, TBC1D9, ISCA2, NINJ1, TRIM7, ADAMTS1, DEDD2, DUSP14, TRIM35, ANK2, TRIM4, ZNF317, DNAJB1, CENPV, LRP12, BBS12, RAPGEF4, TAFA4, PIR, EHD3, ARFGEF3, COL9A3, SEMA6A, ACOX2, BTN3A2, SORCS3, DNM3, CEBPB, PTPRD, INPP5K, KDELR1, RNF103, IGF2BP3, DUSP26, PLEKHM1, KIF17, GSN, KIF14, BCAR3, IGFBP5, TROAP, SIDT1, CENPF, GUCY1B1, KBTBD4, HS3ST1, HIVEP2, SERP2, RGS3, STK32B, KLF2, IGFL2, PLEKHA7, FHL1, VIPAS39, HMMR, HAUS7, OR5AK2, KRT80, LRIF1, GLI3, OVCH1, SPRED3, GSTO1, SLC51B, FOXE1, ABLIM1, RPS4Y1, DYNLT5, RLIG1, GABRA5, CRYBA2, ABCD1, GLDC, TRAPPC2B, HECTD2, EPHA7, SEMA3B, OR51C1, TLR2, C1orf226, MVK, UNC13A, MCTP2, MAFG, NFIB, ATP2B4, PLEKHF1, TNFRSF10D, NCR3LG1, TOB2, GNG7, MT-ND4L, GCA, ZNF492, MACROH2A1, P2RY14, F11R, RETREG2, SLC3A2, EEIG1, ACTA2, NFATC1, PDLIM4, KLHL36, RNF187, DUSP6, SERPINB9, TFR2, ASXL3, HEPACAM2, SPI1, NRP2, PCDH17, KCNK15, PIP4K2C, CATSPER2, ZEB2, SARDH, SCUBE3, TLE4, ZNF319, HMGCR, TMEM269, TENT5A, SLC25A48, HLA-B, ORAI3, ESS2, TGFB1, NANOGP8, AOC3, SPEF2, HAND1, TMSB4Y, DOCK9, KLF10, SLC7A5, MEF2C, SIPA1L2, SPRY2, SAMD12, BRMS1, ALCAM, RALGPS2, TSPYL5, CAPN9, TBX18, DYNAP, CABCOCO1, GRN, AGTR2, ABCA8, ELOA2, ZIC1, BIRC7, SIGIRR, KCNQ2, KHDRBS3, SULT1C2, DAPP1, CIMAP1A, RILPL2, ZC3H11D, BRF2, SORCS2, KLF11, RGS4, TIFAB, OMD, LHX6, NEUROG1, RTP1, ULBP3, CDH7, TOR4A, IGSF10, AMIGO2, RAB43, ZNF33B, CES3, TYRP1, AOAH, FAM171A2, ARNT2, MSR1, CDCA3, ERICH2, FBLN5, TSNARE1, NME8, SCNM1, GOLPH3L, PREX1, SPINK5, SPOCD1, GREM2, KIF18A, SLC39A3, SLC6A9, GPRIN3, ST3GAL1, VMA22, HOXB6, SCEL, CHST3, EFNA1, KLHL14, CASS4, RASSF7, MDFI, KCNA4, APOE, SPINK8, PTAFR, SCIN, SPDL1, ZNHIT2, SCN11A, ARHGEF18, ZMAT5, INAFM1, COL6A5, KCTD7, DOK4, OR52K1, ST3GAL3, FLNC, GOLGA8A, ATG101, DISC1, NPIPB2, PPP1R13L, CERS4, STK33, ZNF579, CRADD, TMEM229A, FOXD2, BMP7, C3, GJD2, TDRD7, GTSF1, EMB, SHANK2, CTCFL, SPINK9, PLEKHO2, DNASE2, TBC1D30, MMP25, OPRK1, KIF11, IFITM1, IP6K3, CALCB, SLC38A12, FHOD3, RGS14, DAPK3, LHFPL3, CPPED1, ZFR2, TMT1A, SRPX, SNAI3, AUTS2, PTK6, YKT6, RYR1, E2F2, SLC17A5, ZNF184, NTRK3, CEP128, VEGFD, TTYH3, STIP1, GRIN2C, TMEFF2, SMIM10L2A, NAIF1, KRT17, IGFL3, GABRD, ATRNL1, HERPUD1, NTN1, TANGO2, KNL1, MMP16, FAM50B, FURIN, MYCN, LMX1B, OR51E1, TRPM3, CYS1, GBP1, CDKL5, GPR153, FAM107A, EBI3, NGFR, ADAM19, MT-ND5, HM13, SLCO1B1, CAMK2D, IL1A, EDAR, TNIP2, ELFN2, CLDN2, CAPN8, TMEM121, DUSP2, VPS37D, PTGS2, IL9, GAB2, FZD9, GLRX, SYNE2, TP63, NCKAP5, IL27RA, HMGA2, KLRB1, TFAP2A, HSPB3, CRIM1, MKI67, GMNC, CCDC163, GLDN, BMAL2, CNTN6, CPNE9, PYCR1, SEC31B, BAZ2B, HOXB3, EPB41L2, ADM2, HLA-E, PIGL, KCNG1, INSIG1, VAT1, FCRLB, GPR183, FAM110C, ZNF90, POU2AF3, H4C9, WNT9A, KLHL28, PCDH19, AIG1, MARK4, PXMP4, ANKRD45, GPM6B, DNAH10, PRR5L, MNS1, ZNF274, FBXW12, WIPI2, F8, SMC2, CROCC2, GMEB2, RTN4RL1, DUSP4, ZCCHC24, ZNF574, NSDHL, DDIT3, ZNF827, CELF2, FAM111B, ZNF581, ICOSLG, ERMP1, PRKD1, CCDC57, EEF1AKMT4, FOXG1, GLB1L3, WBP1L, GK, NTRK1, ZNF320, MYH2, CNTRL, PPP1R16B, LYSMD2, ZEB1, GADD45A, MYO7A, KIAA0513, ZNF467, FRAS1, PXDC1, ZDHHC2, TRIP10, MYB, S100A2, ABCA4, EFEMP1, ASPM, SERP1, SYPL2, CREBRF, CTNNA2, DCDC1, DOCK10, CCDC85A, CGB7, TRPM6, HDAC11, PCDH11X, DACH1, RBL1, NUP210, ID4, WDR90, GC, SGPP2, ASPN, NPAP1, PEF1, HELLS, SYT1, AFF3, SNCAIP, CISH, FMN1, HOMER3, NRXN1, IL17RA, TRAPPC2L, FOXJ1, EEF2, SERINC5, F3, STK40, IL20RA, FRMD5, TBX2, SLITRK5, HR, UNC5D, VPS13C, TMEM236, PIM1, ZNF213, TMEM255A, JMJD6, TSPAN9, PHYHIPL, LVRN, ZNF843, B3GAT1, NQO1, SIAH3, RPS4Y2, ZFTRAF1, PHLDB3, PNLDC1, APCDD1L, SQOR, SMIM29, UBASH3B, HRH1, B4GALT6, CKM, DUSP3, PDE4A, H3-7, PRKACB, SLC30A10, TESK1, RHBDD2, PDRG1, CMYA5, SYNPO2, FOSB, CCDC182, NFKBIE, ALDH1A2, NOS2, ZNF669, ITM2C, THSD7A, KIRREL3, ZKSCAN5, ATP10B, SLC10A3, TCAP, NPTXR, CHRND, PABPN1L, MTCH1, SLC16A13, PCSK1, DPH6, PLA2G4C, PHETA1, A2M, MBOAT7, DLGAP2, EIF1AD, GPR84, NEU1, FAM13C, CCDC141, HHAT, DOCK8, SLC6A15, KLHL21, CGNL1, TTLL6, BET1L, NDST4, TGIF1, NHERF1, CCDC126, CACNA1C, COMT, GPR137B, PI15, CD38, REXO4, HMGCS1, HABP2, ZNF699, IGSF9, UNC119, POLQ, CENPE, ITPKC, HCN2, KCNA2, ATAD5, GABRB3, MT-ND2, PIF1, CEP152, OSMR, PHLDA3, TSPAN5, GPX7, CORIN, CCDC3, AKR1C3, EVI5L, CACNA1H, KCNN1, ZBTB20, KIRREL2, COL11A2, CCDC69, NEBL, TRANK1, MACIR, RPE65, LAMP5, CRY2, CDKN2B, ADTRP, ZNF442, ZNF524, NFKB2, IRS4, EDN3, CDH5, RHOBTB3, SHISA3, HOOK1, VIP, ENO2, TPH2, TES, CDKN2AIP, PAX5, CNTN3, MANEAL, SERTAD1, MFSD6, MFAP4, SESN2, ASPA, XKR8, MT-ATP8, CDIPT, CFH, ADAMTS19, SYT12, GRM4, TESK2, PDC, ZNF408, SAMD4A, TFE3, ATP10A, NPVF, PLCXD2, P4HA2, PLA2G4A, ADGRL2, PRDM8, NPIPB12, MT-ND4, DNAJB2, DNAJB9, OTUD1, LRRTM1, SCML1, MYLIP, FAM3D, BMP2, MSMO1, ACP7, BAHCC1, APBA3, BOC, TSHR, CCND2, CHAC1, CLXN, RNF122, CARD16, CDC34, CASQ1, METTL27, RAB40C, SYT14, SUFU, APOBEC3F, ATP2A3, CAVIN2, NR2E3, CHCHD10, NPRL2, GALC, ARRDC4, PPEF2, ZNF473, CARD10, GASK1B, AOC2, ZNF282, SPOCK1, GPC6, KHNYN, LTBP2, SPARCL1, DENND3, CPEB2, KRT81, PSAPL1, SLC1A3, ARHGDIB, MGAT4C, S100A6, ZNF641, FOXD4, MYO16, FSTL5, SERPINB8, OAZ3, IAPP, RHOG, COL25A1, IGSF9B, SPTBN4, CAMK1D, CXCL14, MAP7D2, WNT5A, PLCG2, HRH3, PLIN3, ZNF43, HOXB13, BTN3A3, PML, FAM81A, CIROP, KRT6B, NEFH, FSHB, KLHL24, PCDH8, TM2D2, SOX6, BMP8B, TRIML2, ABT1, TIMP3, DTX4, TOP2A, SYN3, BMP5, BAG3, CHN1, SLC25A1, GALNT14, GNB2, RASGRF1, OR5AU1, SYT13, MT-ATP6, MON1A, TMSB4X, SHKBP1, DACT3, SLC16A11, SERTAD3, FOXI3, PNPO, UBTD1, AGPAT2, BAHD1, PTPN13, AMELY, SLCO2A1, BTBD16, TMTC1, PITX2, CACNA1E, RNF19B, TMEM79, SNX25, TGFA, NAV3, LRP1, SLC1A1, PRKG1, MICA, NEUROD1, RTKN2, ATOX1, KIF21A, SLC1A5, GRIN2A, ADAMTS20, NPL, PHF23, NCKAP1L, MAMDC2, IRF2BP2, RNF43, NMRK1, GALNT7, PHEX, KCND1, SEZ6L2, DNAL4, FLT1, TIGIT, GPM6A, CDKN2A, IPCEF1, TLR4, IQGAP2, POF1B, SH3GL2, DISP2, KCTD5, CA2, MRPL33, EDN2, PDCD1, PANX2, UGT8, CRABP1, SST, ARX, PPARGC1A, EDEM2, SLC25A38, CRYAB, HSD17B2, IFFO2, KCNT2, MCCC2, AGBL4, TPH1, FOXL2NB, SURF4, EHD1, NFKBIB, CYB561, NPAS3, MOB3C, SPRYD3, ZNF831, MYADM, MICB, GPR160, ELOVL3, SAMD9L, GUCY2F, CACNA2D1, AGPAT4, POFUT2, SPX, GAL3ST1, ZC3H12C, RAMP3, SFXN2, RTL9, TRADD, PLOD1, ADRA2B, ACRV1, SERINC2, IDI1, IL7R, MAP2K3, VWA2, TBXA2R, PDE6H, ROBO1, KRT6C, FOSL1, HOXC13, SLC36A4, ANXA5, MFAP5, BGN, GADD45B, PYCARD, TRDMT1, SHFL, NCAPG, LRRIQ1, BLVRB, GYPC, RXRA, CHST6, OGN, DOK1, PAK5, MSX1, FLG, FGF20, BEND4, TEX14, PLIN2, ZNF322, BORCS6, ZNF425, NPHP1, GAS2L3, TBX15, CATSPER3, MAP3K5, CLU, AGTRAP, NTNG1, TRNP1, SHCBP1, ATP11C, SH3BP5L, SMIM14, VPS18, OR2B6, GPR26, TRIM38, KCNK1, PHOSPHO1, FBXO27, KLHDC8B, ADGRG6, SFXN3, RANBP17, JPH3, PDE4DIP, FLVCR2, RBM38, SLC35E4, GSG1, TTPA, LITAF, C1GALT1, ZNF727, PEX11A, PIWIL2, TRIM11, F7, PCDHGA6, BLOC1S3, GJA3, IRAK4, SIRT6, NPY1R, CDON, RNF113A, SEC24D, APLP1, MUC19, SYT7, CRB1, KLC3, CDKAL1, LMO4, LRCH2, MEIS1, KNDC1, TMEM17, GLB1L2, CYB561D1, PLAG1, SAMTOR, NKAIN4, RTN2, HOXB9, ENTPD2, ABHD1, SERPINB2, WFS1, IGFBP3, SPTY2D1, FPGT-TNNI3K, CFAP20DC, PDGFC, SLC12A7, ADGRL3, BRINP1, PRKD2, ZNFX1, RNF152, IQGAP3, ENTREP1, SPR, APOB, SQLE, ATP6V0D1, NKAIN1, NPR3, GJB5, GID4, AFAP1L1, ANO5, TSPAN33, ISG15, AKT3, KCNH1, ARHGEF5, SAMD5, IER5L, SACK1B, RNF180, PRKAB2, FANCD2OS, SMARCA2, PRC1, TBC1D8B, PLXNA2, RIPPLY2, PID1, SPDEF, RGS5, SNX33, SBSN, CELF4, HMOX1, MED12L, HOXC4, OR52K2, TPRN, TCF4, TTBK1, CIT, ZNF333, CLEC2B, ACYP1, RNF212, SMOX, MME, CEP78, SWI5, ZNF836, ST6GAL1, PLCXD3, DIRAS1, TOX3, ZNF677, RGPD3, TST, SLC31A2, GYPA, SYNE4, AR, PLXND1, SPINK13, ADM, BIN1, MPV17L2, CHTF18, TEX50, CNTFR, ARHGAP42, OR52I2, OSER1, SLC16A6, IMPDH1, MYEF2, LRIG3, CA3, RAB4B, MAF1, ETNK2, CLSTN2, COL5A2, RHOD, FUT9, ITGA8, PTPRH, MXI1, TMEM233, MYH1, MT-ND1, PRSS12, ERBB4, JUN, PCP2, TSKU, SCUBE1, ACTG1, EXOC3L2, RAB3D, CYP4B1, ZSCAN18, LDAF1, FBN2, TFCP2L1, DPY19L2, DUSP23, FAM114A1, PRODH, PBX1, SSTR2, TXNRD2, MID1, SEMA5A, SH3TC1, FST, SLC43A2, MTUS1, EYA4, MSRB1, PITX3, SIGLEC16, MUC1, ZNF416, NALF1, ENOSF1, FBXO32, BARX2, L1CAM, PKN3, PAIP2B, SLFN11, ATF4, GPATCH3, LEPR, SLC35A2, ZMAT1, MT-ND3, CYP24A1, ABTB3, CCDC171, AP1M2, TXNL4B, FRMD4A, FBXO48, BCAP31, CYP2A7, TRAPPC5, FAM219A, ZER1, SDR42E1, TENM4, PARP11, LRRC8B, EPHA4, ERP27, DPP4, CDC7, NKX6-1, HOXC5, ZNF329, LAMA1, STEAP3, ELL, TRIM26, DIO2, GABRB2, HDAC9, TEAD3, TSEN34, C6orf62, RAB3IL1, PEDS1, MAP2, TAP1, CDC42EP1, VWA5B2, GPR37, NOVA1, MAP2K2, P2RY13, TTLL7, ZNF519, TM4SF18, BEAN1, SLC14A2, PRUNE1, S100A16, CCDC150, TEKT2, C6orf132, TRIM55, CYGB, TMPRSS2, ZNF804B, DNAJC5B, HERC5, DNAJB4, PEBP4, TSPOAP1, HRH2, GZMM, STARD10, ST3GAL5, PDGFRA, LYG1, GLIPR2, SLC1A4, ZNF223, LRFN1, CCDC180, NUDT12, RRAGC, OCIAD2, ACTN2, CBR1, MELTF, AKR1C8, STXBP5L, WASHC2C, FGFR2, MAP1B, ZNF490, HNRNPA2B1, SERPINB12, RASSF1, SDC2, APLNR, ZBTB7C, PLCB4, SLC16A4, NRP1, PROCR, ZFYVE1, SCGB2B2, KIF20B, GRINA, ESR1, NELL2, CDC20B, TMEM178A, OXCT1, SMLR1, KRT75, LRRC4C, NPC2, BPGM, SLC22A15, CENPK, CDH19, NTS, GGN, CAPN5, RGPD6, RYR3, ZNF622, FGFR4, SLC6A7, GRIN2B, KLRD1, DNASE2B, DIAPH3, CREB5, GAD1, PNPLA3, SH2D3C, PXYLP1, GNAT1, MECOM, SYNJ1, FRK, BTG2

Column: 41467_2025_67591_MOESM6_ESM.xlsx-Figure_4e5-Unnamed_3; 41467_2025_67591_MOESM6_ESM.xlsx-Figure_4e6-Unnamed_3
Genes (217): TAGLN, CACNA2D2, RNF150, THBS1, MATCAP2, PKD1L1, SLITRK6, OVCH1, PCYT1B, IGFL2, GRIP1, MYOF, AMOT, KCNA1, ADAMTS12, DGKI, RGS2, NACC2, MALL, EMP1, ESR1, AKR1D1, GRIN2B, CACNB2, FZD1, FOXG1, KCTD12, RGS17, LRRC4C, SLITRK1, SAT1, FLNB, CASP4, CERKL, PRICKLE1, GPR153, AMIGO2, KRT17, SLC14A2, TLN1, S1PR3, TBC1D13, SYT12, GPR17, CLDN1, BARX1, GPRIN3, TUFT1, CNTN5, F7, PIM3, TG, MX2, CBX7, GDPD5, KCND2, SERPINB2, DYNC2H1, ID1, GALNT18, ITIH2, PLXNC1, GRB14, TLE1, NBL1, CAVIN1, SYNE1, RAB31, NOVA2, DOCK10, PMEPA1, ITGA2, PFKFB3, GRIA1, NPNT, C5, ERICH3, ENGASE, IRAK1, GPX3, CDH8, SHB, ACOT9, ERG, IFNK, GRB10, FGFR4, THSD7A, TSPAN15, NPAS3, GADD45B, PRKN, CHRND, PRKCA, SLC30A8, KIFC3, RND3, ITM2C, PDZD2, SDR42E1, SLC7A8, EPAS1, GPR171, SH3RF1, DNAH6, ZMAT1, IRS1, GRIA2, PRRX1, EQTN, GLI3, G2E3, PDZRN4, CPPED1, DSCAML1, TEK, MRO, DUSP4, LRRIQ1, FHL2, CRPPA, KRT18, ROBO2, CA11, BBX, SOSTDC1, C1orf54, PCDH8, TMTC1, ITGA4, BCO2, COTL1, UBE2QL1, P2RY14, ABCC3, OSBPL10, DENND3, C2orf72, CFAP57, SETBP1, TSPAN19, SYNJ2, HOOK1, KCNA4, IL1RAP, USP51, SLC1A5, SELENOP, RAB3B, ARHGAP10, RAB3C, RAB27B, CHSY3, NDRG1, HSD17B2, ADARB1, AKR1C3, PLD1, KCNJ2, PPM1H, IGFBP3, JAKMIP2, SEMA3B, PTPRD, LMX1B, SH2D4A, SPATA6L, FRAS1, CLDN16, ADGRA2, TPD52L1, KLF2, ANXA3, ANKRD33B, SH3TC1, DUSP5, MYBL1, TMC7, SKIL, RNF144B, GABRG3, PLCXD3, EFNA5, STOM, RNF43, PTPRO, NR3C1, CFAP54, FOXO1, GBP3, PLCG2, PZP, FAT3, ADTRP, GKAP1, PLS3, APLNR, FSIP2, GPRC5A, KAZN, FBN1, HRH3, PNMA2, TBC1D2, ULBP1, HPGD, IGFL3, SLC8B1, EDN3, LIMS2, F2R, TCF4, FAM107A, LY6E, ARHGAP18, BCL2, PRR5L

Column: 41467_2025_67591_MOESM6_ESM.xlsx-Figure_4f-FOSL2_ChIP_WT-exclusive_genes; 41467_2025_67591_MOESM6_ESM.xlsx-Figure_4f-DNA-related_DEGs; 41467_2025_67591_MOESM6_ESM.xlsx-Supplementary_Figure_1k-DNA-related_DEGs; 41467_2025_67591_MOESM6_ESM.xlsx-Supplementary_Figure_15l-FOSL2_ChIP_WT-exclusive_genes; 41467_2025_67591_MOESM6_ESM.xlsx-Supplementary_Figure_15l-DNA-related_DEGs
Genes (675): CPS1, CDYL2, NRCAM, NCR3LG1, COL21A1, FNBP1, CLDN16, MECOM, PLD1, CHST15, LIN28B, TRIM38, OPN4, GSAP, PRKG1, CCDC60, GYPC, TMEM178A, COBLL1, WNT9A, MRO, HRH1, COL17A1, EZH1, ARHGEF37, PCDHGB7, SLC41A2, CLDN1, SLAIN1, TLE4, SMIM30, ITGB3, ZNF622, FOXL2NB, WNK3, FIGLA, TFDP3, EFEMP1, STEAP2, SHISA9, RCAN2, OLFM4, CHSY3, PHLDB2, RGS5, PCDH1, PGPEP1, TBX18, OPRK1, RAB39A, PRDM16, ARHGAP25, CERKL, IRX6, MCUB, SPMIP4, TCF7L2, RTKN2, SLC5A9, EPHB1, IL16, FGGY, FILIP1L, TNNT2, C1QTNF8, ARL14EPL, AKR1C3, GABRR1, PSG11, PI3, C17orf113, ANXA3, STOM, KIAA1328, GABRG3, IRX5, NWD1, GUCY2D, IL1RN, OR1J1, PSG7, SLC5A4, ACSL6, TCEA3, PAQR5, RASL12, ZNF516, THSD7B, CPAMD8, PTPRO, BDNF, ITGA4, ERVMER34-1, SEMA6B, NRAP, TIMM21, FLG, GRB14, MAP3K5, PLCG2, LRRN1, LOX, KRT27, AKR1D1, RHBG, TM4SF1, C3, TMTC1, ADRB1, SLC22A15, PSG6, UBE2E3, VCAN, GPR26, ALS2CL, XKR7, FBXO32, IL18, ALDH1B1, SRRM4, LMCD1, CHRNA5, USP51, MX1, TRPM3, ITPRIPL1, EID3, IDO2, ITGA1, ZNF521, EDN3, FECH, MTMR8, ZNF736, FLG2, ARF6, XKR3, DSCC1, KCNH1, ZNF697, ZNF334, FAM50B, TMEM45A, CCDC171, PKIA, ITGA2, IL7R, SETBP1, CDC42EP3, MARCHF11, AFF1, ZNF385C, LSAMP, OR1J4, ZNF585B, MAP3K20, GRIK4, ADAMTS19, TIMP3, CXXC4, ST14, SHC2, CTCFL, CCDC190, AP1M2, RREB1, BACE2, LRRC32, NGEF, NR5A2, RNASET2, HAO2, CDKL2, CCR10, ARFGEF3, TRIM55, PCK1, ARL15, SIPA1L2, DOCK5, RETREG1, ARMH4, GCM1, HSD17B1, CNMD, RND3, KRT84, KRT85, KCNJ2, TIMP1, SLC30A10, LRRC49, GDPD5, FRAS1, DAPK2, TENM4, ADRA1D, NFIA, EHHADH, KDF1, ZNF217, FGFBP2, TPD52L1, CD3E, SYNE1, RNF150, PRSS38, MASP1, WNT5A, CPQ, PXMP4, GLI3, ACSM6, STK33, JPH1, OR1N1, HSD3B1, DDR2, EGLN3, ZNF532, KRT6A, DNAH6, RNF144B, CPPED1, CEP78, TMEM158, PKIB, PPM1H, JCAD, ZMAT1, COL12A1, GPX7, DSCAML1, SLPI, RYR2, GADD45B, TSHR, ADAMTS2, RAMACL, GBP1, ATP2B4, LRRCC1, MEGF9, B3GAT1, TM4SF18, TDRD15, LHFPL6, PRICKLE1, ADAMTS15, DHRS3, S100A10, GRIN2B, ERG, PGM5, CRADD, EFNA5, PSG8, MRAP2, TXNL4A, ARK2C, MYOF, CASP7, TCF4, C22orf42, FYN, CDH5, OR51E1, SHISA2, CNNM1, NTRK3, RASL11B, BEND4, NFKBIZ, LDB2, TNFSF9, CCN2, SLC6A20, RCAN3, NARS1, MEIS3, ZDHHC1, LURAP1L, NR4A3, CCN4, MELTF, L3MBTL4, PSG4, DGKI, BCL6, NRP1, DMRTA1, HNF4G, CNTN1, TBC1D2, BCL2, IFI16, SUGT1, GOT1L1, VAT1L, CRNN, ZSWIM6, TRAM1L1, HS3ST4, PROS1, SLC35F1, MYCL, GUCY2F, ECI2, NDRG1, ADAMTS12, TGM1, LOC124905976, KLF2, DLG1, FAM161A, OVCH1, DCDC1, TMEM200B, ATF3, BIRC7, CNTRL, FAM174B, IGF2BP3, CACNA1A, BHLHE40, SLC4A8, PDE1A, ZNF677, TCP11L2, RIN2, MZT1, PAG1, ANTXR2, SPTLC3, SIAH3, TCN1, ULK2, ADGRE5, ANOS1, PTPRD, FUOM, CAMK1D, RRAGD, FOXL2, TMEM233, IDO1, RPS6KA2, FLNB, KRT5, TNIK, ACSL4, SHISA6, ITPR2, TEK, SSTR5, ZFP42, SDR42E1, FBXO7, ATP10D, PSG5, AMPH, GPX3, TMPRSS2, MUC16, ADAMTS3, SHFL, TMEM182, MTARC2, CD38, CARMIL3, MCOLN2, PDGFRA, VILL, ADTRP, BMAL2, STK26, CADM1, DHX58, WFDC13, FBN1, DENND1C, FBP2, ESR1, EPAS1, ZFAND4, PXYLP1, KRT9, CLSTN2, GPD2, EPB41L4A, PRND, C9orf152, TPRG1, DRC11, ELL2, VRK2, CDH3, EPS8, CAVIN4, SH2D4A, CORO2B, SHISA3, MOB3C, KCTD12, STAT3, MPV17L, ARHGAP42, GADL1, PRSS12, RFPL2, BHMT, MEIS2, SUSD6, ID1, ENTREP1, ANXA13, HSD3B2, CKMT1A, MYO7A, GLT8D2, LRRC8B, SP140L, ANO5, PRR5L, TJP3, SEMA3A, KRT6C, KRT71, DUSP4, NELL1, SPOCK1, HEBP2, LVRN, THEM4, PLCE1, KRT78, RGS2, GPR141, KANK4, SUOX, NIBAN1, RAPGEF4, NEMF, AMELY, KRT6B, FMN1, HTR4, KIF16B, HSPA4L, PLS3, ABCC4, NOVA2, CEBPD, SYP, CIITA, CHRND, HRH3, OPN5, C1GALT1, GPR19, CYP4F11, DKK2, F2RL3, UBE2QL1, ARHGAP26, CYP4X1, PCARE, MYO1A, TBL1Y, CNDP2, DUSP5, STAU2, ETV6, NEUROD1, ZNF556, PTPRG, MUC2, PRLR, RIBC2, CYP4B1, ABCG2, PLXNC1, ARRDC4, MCOLN3, TIPIN, KCNG1, KLF8, KRT19, ST6GALNAC5, CLXN, KLF12, FBXL7, AGR2, DUSP6, FAM13C, IRS2, GJB7, PLCL1, THNSL2, CACNA2D3, BST1, IRX3, AUTS2, FGFBP1, ARHGAP10, C3orf52, TRMT44, OCA2, NUDT10, RBMXL3, ADGRL2, GLT1D1, XKR6, CAVIN1, GDF7, CDH22, PNOC, PROM1, RNF125, TBX15, SH3BGRL2, STAT5A, BMF, ZC3H11B, SIDT1, RGS4, SORCS3, IL12A, CCDC169, CITED2, SMIM28, PDZD2, TLE1, DYRK4, AFF2, OR51E2, HAUS7, MARCKS, KRT82, VSIR, ABCA8, BGN, GPR63, NALF1, F7, SGK1, NRN1, PDLIM1, CFAP57, CKMT1B, A4GALT, PCSK1, GRIP1, CYP4F12, FOXO1, RANBP17, HABP2, OR52B4, ABCG1, TSPAN7, NRXN3, HACE1, CYP4A11, CYP2A7, SGSM1, BLMH, PRDM8, ALDH1A2, BBX, GIMAP2, MARCHF4, FZD6, KRT74, CXCL13, PLAU, TOX3, APOL6, TLE3, PLA2G4A, RBPMS, KLF9, OSMR, CLCNKA, KRT75, PPP1R9A, PSG1, ATP6V0A1, NPFFR1, JAKMIP2, CMSS1, MYO10, PCDH8, SYN3, SPRY1, FBXO43, AKR1C8, REPS2, NR3C2, THBS1, APOB, DPYSL3, TNFSF4, SH3RF1, UGT2B11, SLC1A3, RCBTB2, ROR2, SLCO4C1, FAM43A, ELOVL7, GRHL1, TGFBR3, DUSP15, PLA2G2A, PKP1, MSN, GLI2, MAML3, TSPYL5, TRERF1, MALL, IL1RAP, ZEB2, SERPINB2, HSD17B2, PMEPA1, ATP23, VPS13C, ARHGAP6, AOPEP, PLCXD3, SEMA6D, RNF43, TRIM68, HRNR, CCN1, CDKN2B, CNTN3, FAT3, SQOR, TRIB2, GDF15, GSTM3, PSG9, SPDL1, ZNF568, VTN, ATF7IP2, AMIGO2, PCDHGA6, TPM1, SYTL3, MGP, MID2, STARD5, PSG2, RASGEF1B, PCDH19, TGFBR2, CTXN3, ZNF114, HSPB7, PKIG, TCHH, LDB3, LRRC66, CLEC4F, SLCO3A1, SLC7A8, SLC51B, ELOVL4, PARD3B, NMI, CRIM1, FOXD2

Column: 41467_2025_67591_MOESM6_ESM.xlsx-Figure_4f-RNA-rescued_DEGs; 41467_2025_67591_MOESM6_ESM.xlsx-Supplementary_Figure_1k-RNA-rescued_DEGs; 41467_2025_67591_MOESM6_ESM.xlsx-Supplementary_Figure_15l-RNA-rescued_DEGs
Genes (216): FOXG1, ID1, ANKRD33B, FGFR4, GPX3, FLNB, LRRIQ1, SH3TC1, SLITRK6, TPD52L1, PKD1L1, DENND3, KCND2, PPM1H, DUSP4, HPGD, OSBPL10, KRT17, GPRC5A, PDZD2, SLITRK1, PLD1, SLC1A5, BARX1, SYNE1, CAVIN1, FAM107A, KAZN, GPR153, RNF43, LRRC4C, PCYT1B, ITIH2, ERICH3, TEK, MATCAP2, DGKI, HSD17B2, UBE2QL1, THSD7A, TG, DOCK10, TAGLN, PRKN, THBS1, TSPAN15, S1PR3, GRB10, TMTC1, CFAP57, RAB27B, PNMA2, MRO, MYOF, SELENOP, NR3C1, PTPRO, EDN3, GABRG3, SKIL, FRAS1, F2R, RAB3B, GPR17, NDRG1, SLC7A8, SEMA3B, RND3, ARHGAP10, HRH3, PLCXD3, GKAP1, GLI3, PCDH8, CHSY3, AMIGO2, CNTN5, EFNA5, NACC2, PLCG2, EQTN, RAB3C, TUFT1, KCNJ2, KLF2, CACNB2, PFKFB3, ROBO2, DUSP5, ADTRP, TBC1D13, CDH8, ANXA3, GRIA1, ITGA4, SYNJ2, F7, ADGRA2, FOXO1, ADARB1, COTL1, TCF4, TLN1, NPNT, GPR171, RGS17, EMP1, HOOK1, PDZRN4, MALL, ULBP1, C2orf72, SHB, MYBL1, IFNK, G2E3, GRIA2, IGFL3, P2RY14, KCNA4, OVCH1, ACOT9, PLS3, SH2D4A, ZMAT1, PRR5L, CA11, PIM3, MX2, CPPED1, CERKL, LMX1B, ITM2C, GBP3, IRAK1, DYNC2H1, TMC7, FSIP2, RAB31, SERPINB2, CLDN16, IRS1, SDR42E1, JAKMIP2, KCTD12, ABCC3, GRIN2B, PRKCA, ADAMTS12, LIMS2, KCNA1, FAT3, BBX, BCO2, GRB14, DSCAML1, TLE1, ESR1, LY6E, RNF150, ITGA2, APLNR, STOM, GADD45B, EPAS1, SOSTDC1, BCL2, NPAS3, ENGASE, RGS2, IGFBP3, IGFL2, RNF144B, AKR1D1, AKR1C3, SLC30A8, SETBP1, CHRND, USP51, FBN1, C5, NOVA2, SLC14A2, CASP4, AMOT, PLXNC1, DNAH6, PMEPA1, SPATA6L, GDPD5, PRICKLE1, C1orf54, CACNA2D2, FHL2, SH3RF1, CRPPA, KIFC3, KRT18, SLC8B1, GPRIN3, IL1RAP, SAT1, TSPAN19, CBX7, PTPRD, GRIP1, PRRX1, CLDN1, ARHGAP18, PZP, SYT12, GALNT18, TBC1D2, FZD1, ERG, CFAP54

Column: 41467_2025_67591_MOESM6_ESM.xlsx-Figure_4g-Log2FC_values_of_highlighted_genes_from_indicated_experiments
Genes (10): GLI3, CAVIN1, GADD45B, CLDN1, FBXO7, NDRG1, KRT5, EMP1, MYOF, GPRIN3

Column: 41467_2025_67591_MOESM6_ESM.xlsx-Supplementary_Figure_15m-Unnamed_1
Genes (57): MYOF, ADGRA2, RAB3C, NDRG1, CLDN1, GRIN2B, GPR171, C2orf72, TG, FHL2, EMP1, GADD45B, ITGA4, SH3TC1, CNTN5, DOCK10, IL1RAP, SYT12, PDZD2, BCL2, C5, CFAP57, MALL, HSD17B2, PLCG2, CDH8, ITGA2, F2R, THSD7A, ADARB1, NR3C1, DYNC2H1, ACOT9, GLI3, EPAS1, ERICH3, TSPAN15, FAT3, DUSP5, ADTRP, ESR1, GPRIN3, SETBP1, SH3RF1, RAB27B, RNF144B, PLCXD3, CAVIN1, SKIL, COTL1, RNF43, FLNB, KAZN, PCYT1B, TBC1D2, SLC7A8, DENND3

Column: 41467_2025_67591_MOESM6_ESM.xlsx-Supplementary_Figure_15n-Unnamed_1
Genes (127): CLDN1, TJP3, CKMT1B, RTKN2, LIN28B, SYN3, SETBP1, PKIB, GRIN2B, FBXO7, HNF4G, PCK1, EPS8, BLMH, ARFGEF3, ITGB3, CNDP2, NGEF, PDZD2, HSD17B2, SLC7A8, ATP6V0A1, GADD45B, MEIS2, FLNB, NRP1, PPP1R9A, KCNH1, RCAN2, COL17A1, ACSM6, TSPAN7, RFPL2, PNOC, MEGF9, CLSTN2, CCDC190, RNF43, MARCHF4, PDLIM1, MYOF, SPATA13, ELOVL7, JCAD, PLCG2, BCL2, BMAL2, SEMA6B, RNASET2, CRIM1, CAVIN1, CCDC60, NDRG1, TRIM38, SLCO3A1, PAQR5, GLI3, SGSM1, SH3RF1, KANK4, TBC1D2, CDH3, MALL, FAT3, IL1RAP, RYR2, TBX15, FAM13C, THSD7B, MCOLN2, FYN, PRND, GPR141, ARL15, L3MBTL4, CCR10, LDB2, SIDT1, TM4SF1, DHX58, CNTN3, NRCAM, PLCXD3, CFAP57, TPRG1, CNTRL, CACNA2D3, DLG1, ESR1, SIPA1L2, EHHADH, TRERF1, MAP3K20, DKK2, ZNF217, RNF144B, SP140L, ADGRE5, LRRC8B, CNNM1, HTR4, ARL14EPL, PKP1, GPD2, CNTN1, ABCC4, SLC30A10, ITGA2, KRT5, PRDM16, ARRDC4, TBL1Y, ITGA4, TMEM45A, EPAS1, DUSP5, CAMK1D, GRHL1, ARHGEF37, ADTRP, TMEM200B, PROS1, TENM4, ATP10D, MELTF, SLC4A8, C1GALT1
